Paper: PMC8143631
Source: Rummagene, which extracts columns of genes from supplementary tables. Genes are given as human symbols even where the study used another organism, and not in the table's order.

Column: main.nxml--Gene_symbol
Caption: thresholds, our analysis identified 26 proteins as potential D- and KEN-box containing APC/CCdh1 substrates (**Table I**)  26 proteins containing high-probability D- and KEN-boxes as identified from G1 APC/C inhibitor proteomics. Features of the putative degron(s) found in each protein are annotated, including the SLiMSearch similarity score to other validated degrons, the similarity of the surrounding consensus sequence to other validated degrons, the disorder score for the region of the protein in which the degron is located, and the citation of the publication that reports the protein as an APC/C substrate, where applicable. *While DIAPH3/mDia2 has been shown to be ubiquitylated in a cell cycle dependent manner and was suggested as an APC/C substrate, there is no direct cell-based or biochemical evidence for this. **We cannot delineate whether the geminin peptides identified here derive from the FUCCI reporter or the endogenous protein. Proteins that have not been previously reported as APC/C substrates are shown in boldD-box containing proteinsIRS2PBXIP1DCBLD1ULK1NAA38LRP10CEP120DIAPH3*ANKRD11KEN-box containing proteinsTK1TACC3TOP2AMKI67CUEDC2GPBP1UHRF2KIF23PNPLA8KDM2APRPF38BDLGAP5D- and KEN-box containing proteinsCKAP2KIF11GMNN**KDM3ABUB1B
Genes (10): TK1 KIF11 BUB1B KIF23 TOP2A TACC3 DLGAP5 PBXIP1 CUEDC2 CKAP2
